Paper: PMC12214237
Source: Rummagene, which extracts columns of genes from supplementary tables. Genes are given as human symbols even where the study used another organism, and not in the table's order.

Column: 44313_2025_Article_87.nxml-Table_3-Gene
Genes (17): ARID1A BTBD3 BTG1 CARD11 CD79B DDX10 ETS1 FUBP1 H1-4 IKBKB INO80 LIN54 MYD88 PHF6 PIM1 TET2 ZFAT

Column: 44313_2025_87_MOESM1_ESM.xlsx-SNV_compare-Gene
Genes (146): ACTB ANKRD17 ARID1A ARID1B ARID5B ATM ATR B2M BCL10 BCL2 BCL6 BCL7A BIRC6 BRAF BRINP3 BTBD3 BTG1 BTG2 BTK CARD11 CASP8 CBLB CCND3 CD22 CD58 CD70 CD79B CD83 CDC50A CDKN2A CHD1 CHD8 CHST2 CIITA CREBBP CXCR4 DCAF6 DDX10 DDX3X DICER1 DNMT3A DUSP2 EBF1 EP300 ETS1 ETV6 EZH2 FAS FBXW7 FOXO1 FOXP1 FUBP1 GNA13 GNAI2 GNAS GOLGA5 H1-4 HNRNPD HNRNPU HRAS IKBKB IKZF3 IL16 INO80 IRF4 IRF8 JAK1 JAK3 JUNB KCMF1 KLHL14 KLHL6 KMT2C KRAS LIN54 MAGT1 MAP2K1 MAP4K4 MARK1 MCL1 MECOM MET MGA MSH2 MSH6 MTOR MYB MYC MYD88 NCOR1 NF1 NFKB2 NFKBIA NFKBIE NOTCH2 PAX5 PHF6 PIK3CD PIK3R1 PIM1 PIM2 POU2F2 PRDM1 PTEN PTPN6 PTPRK RARA RB1 RHOA RRAGC RUNX1 S1PR2 SETD1B SETD2 SETD5 SF3B1 SGK1 SMARCA4 SOCS1 SPEN STAT3 STAT5B STAT6 SYK TAF1 TBL1XR1 TCL1A TET2 TGFBR2 TIPARP TMSB4X TNFAIP3 TNFRSF14 TOX TP53 UBE2A UBR5 WAC XPO1 YY1 ZBTB7A ZEB2 ZFAT ZFX ZNF292 ZNF608
